Paper: PMC6917788
Gene lists read by software from the paper's tables and supplementary files (Rummagene). Names were converted to human gene symbols, whatever the organism studied; row order is not kept.

Column: 41598_2019_55896_MOESM4_ESM.xlsx-W148_annotation_table_combo3-Unnamed_10
Caption: 43 SNPs and clustered within another group on the phylogenetic tree (Fig. 2; Table **S3**)  Table S3
Genes (19): GLYAT GLS ATM GGT1 GCG GGCT FBN2 TSHZ1 GAA QPCT SERPINA1 GCA SFXN1 UGT8 AGT CGA MPG DOCK11 GUCY2C
